Paper: PMC7490421
Gene lists read by software from the paper's tables and supplementary files (Rummagene). Names were converted to human gene symbols, whatever the organism studied; row order is not kept.

Column: 41467_2020_18442_MOESM4_ESM.xlsx-Supplementary_data_1-Supplementary_Table_1_List_of_79_candidate_transcription_factors
Genes (78): AR ARNT BACH1 BCL11B BCL6 BCLAF1 BMAL1 CDK9 CEBPA CHD8 CREB1 CREBBP CTCF DNMT3A DPF2 E2F1 E2F6 EGR1 ELF1 EP300 ERG ESR1 FLI1 FOXA1 FOXA2 FOXK1 FOXM1 FOXO1 FOXP1 GATA3 GTF2B HEY1 HIF1A HMGB1 IRF1 JUN JUND KDM2B KDM5B KLF1 KMT2A KMT2D MAX MAZ MED1 MXI1 MYB MYC MYCN MYOD1 NFE2 NFKB1 NFKB2 NOTCH1 NR3C1 NRF1 PAX5 RAG1 RELA RUNX1 RUNX2 SKI SMARCC1 SP1 STAT1 STAT3 TAF1 TBX21 TCF12 TCF3 TFAP2A TFAP4 TRIM28 YY1 ZBTB17 ZBTB7A ZNF143 ZNF384
